Paper: PMC12366227
Gene lists read by software from the paper's tables and supplementary files (Rummagene). Names were converted to human gene symbols, whatever the organism studied; row order is not kept.

Column: 12916_2025_Article_4323.nxml-Table_1-Target_gene
Genes (5): HSPB8 TLR3 NLRP3 ICAM2 PLK1
